Paper: PMC5215297
Gene lists read by software from the paper's tables and supplementary files (Rummagene). Names were converted to human gene symbols, whatever the organism studied; row order is not kept.

Column: srep40137-s2.xls-Sheet1-Protein
Caption: Supplementary Dataset 2
Genes (1216): ABCA3 ABCC1 ABCC6 ABCC8 ABCC9 ABHD12 ACE ACE2 ACIN1 ACR ACSF2 ADAM10 ADAM11 ADAM17 ADAM20 ADAM21 ADAM23 ADAM29 ADAM30 ADAM7 ADAM8 ADAMTS13 ADAMTS4 ADAMTS5 ADGRB2 AEN AFAP1L1 AFP AGAP3 AGER AGT AHSG AHSP AIFM1 AIM2 AIRE AKAP1 AKAP10 AKAP13 AKAP14 AKAP4 AKAP5 AKAP6 AKAP7 AKAP8 AKIP1 AKR7A3 AKT1 AKT2 ALB ALK ALOX12 ALOX12B ALOX15 ALOX15B ALOX5 ALOX5AP AMBP AMBRA1 ANGPT1 ANGPT2 ANGPT4 ANGPTL1 ANKRD2 ANO4 ANP32B ANXA11 ANXA2 ANXA2R ANXA5 AOPEP AOX1 APAF1 APH1A APH1B API5 APIP APLP1 APLP2 APOA2 APOA5 APOB APOC1 APOC2 APOC3 APOC4 APOF APOH APOO AQP2 AQP4 ARC AREG ARF4 ARFGEF1 ARFGEF2 ARG1 ARL6IP5 ARPP21 ART3 ART5 ASAP1 ASGR1 ASGR2 ASIC1 ASIC2 ASIC3 ASPRV1 ATF1 ATF3 ATG10 ATG12 ATG16L2 ATG3 ATG4A ATG4B ATG4C ATG4D ATG5 ATG7 ATG9A ATN1 ATOX1 ATP2B1 ATP7A AVEN AVP AZU1 BAD BAG1 BAG2 BAG3 BAK1 BARHL1 BATF BATF2 BATF3 BAX BBC3 BCL2 BCL2A1 BCL2L1 BCL2L10 BCL2L11 BCL2L2 BCL6B BDNF BECN1 BEX3 BID BIK BIRC6 BIRC7 BLCAP BMF BMX BNIP3 BNIP3L BNIPL BOK BPI BSG BTG1 BTG2 BTN1A1 BTN2A2 C1QTNF6 C4A C5AR2 C9orf72 CA4 CACNA1B CACNA1C CACNA1D CACNA1E CACNA1F CACNA1G CACNA1H CACNA1I CACNA1S CACNA2D1 CACNA2D2 CACNA2D3 CACNA2D4 CACNB1 CACNB2 CACNB3 CACNB4 CACNG1 CACNG2 CACNG3 CACNG4 CACNG5 CACNG6 CACNG7 CACNG8 CAMK1D CAMK2A CAMK2B CAMK2D CAMK2G CAMK2N2 CAMP CAPN1 CAPN5 CAPNS1 CARD16 CARD8 CASP1 CASP2 CASP3 CASP5 CASP6 CASP7 CASP9 CASS4 CAST CASZ1 CATSPER1 CATSPER2 CATSPER3 CATSPER4 CATSPERB CATSPERD CATSPERG CBLN1 CBLN3 CCDC47 CCL2 CCN1 CCNG1 CD14 CD177 CD180 CD200 CD200R1 CD276 CD300LF CD34 CD40LG CD5L CD83 CDIP1 CEACAM8 CELF2 CELSR2 CEPT1 CETP CFAP91 CFHR4 CFTR CHDH CHI3L1 CHPT1 CHST4 CIDEB CILK1 CLCA1 CLCN2 CLEC11A CLRN2 CLRN3 CMA1 CNIH2 CNIH3 CNN3 CNPY3 CNPY4 CNR1 CNRIP1 CNTF CNTN5 CNTN6 COBL COTL1 COXFA4L3 CP CPB2 CRACR2A CREB3 CREB3L1 CREB3L2 CREB3L3 CREB3L4 CREB5 CREM CRIP2 CRIPT CRK CRP CSF2 CSF3 CSRP2 CTF1 CTSB CTSE CTSG CXCL8 CYB5R3 CYGB CYP27B1 CYP2J2 CYP2R1 CYP2U1 CYP4A11 CYP4A22 CYP4F11 CYP4F2 CYP4F3 DCSTAMP DCX DDR2 DEFB103A DEFB103B DEFB104A DFFA DFFB DHX40 DIABLO DIO1 DIRAS3 DLG1 DLG3 DLG5 DLGAP2 DLL1 DLL3 DLL4 DLX4 DMBT1 DMTF1 DNASE2 DNER DOK2 DOK4 DOK5 DOK6 DSCAML1 DTX1 DTX2 DTX3 DTX4 EBI3 ECSIT EEF1A2 EEFSEC EGFL7 EGR1 EGR3 EGR4 EHD4 EIF1AD ELANE ELAVL1 ELF2 ELMO3 ELN ELOVL2 ELOVL5 EML1 EML4 EMP3 ENKUR ENOPH1 ENPP2 ENPP6 EPB41L1 EPB41L2 EPCAM EPO EPPIN EPX ERMAP ERRFI1 ESM1 ETHE1 ETS1 ETV4 F10 F11 F12 F13B F2 F3 F5 F7 F8 F8A1 F9 FAAH FAAH2 FABP1 FABP3 FABP9 FADS2 FADS3 FAIM FAIM2 FAM3B FASLG FBXO43 FBXO47 FCER2 FCMR FCN1 FCN2 FCN3 FERMT3 FETUB FGB FGF2 FGG FGL1 FGL2 FHL5 FKBP1B FLII FLT3 FLT3LG FOS FOXA3 FOXC1 FOXC2 FOXN4 FOXP3 FRS2 FSCN2 FSCN3 FSIP2 FUCA2 FURIN FUT7 FUZ FXYD1 FXYD5 GAB1 GAB3 GABARAP GABARAPL1 GABARAPL2 GABPB1 GABRE GADD45B GADD45G GAN GAPDH GAPT GAREM1 GATB GATC GBP3 GC GCFC2 GCHFR GDF15 GDNF GFAP GFRA1 GFRA2 GFRA3 GGCX GIGYF1 GJA1 GJD2 GKAP1 GLG1 GLRA1 GLRA2 GLRA3 GLRB GLRX GNB1L GNPTAB GNPTG GORAB GP1BA GP1BB GP5 GP9 GPCPD1 GPHN GPR75 GPR83 GRB10 GRB14 GRB2 GRB7 GRIA1 GRIA2 GRIA3 GRIA4 GRID2 GRID2IP GRIK1 GRIK2 GRIN1 GRIN2A GRIN2B GRIN2C GRIN2D GRIN3A GRIN3B GRM1 GRM2 GRM3 GRM4 GRM6 GRM7 GRM8 GRN GSC2 GZF1 HABP2 HAP1 HBA1 HBA2 HBB HBD HBE1 HBEGF HBG2 HBQ1 HBZ HCFC1R1 HELT HEPACAM HEPN1 HES1 HES5 HEY1 HGFAC HHAT HLA-C HLX HMGB1 HMOX1 HNRNPA1 HOPX HOXB9 HOXD3 HOXD8 HP HPR HPX HRG HRK HSH2D HSP90B1 HSPA1B HSPA2 HSPA4 HSPBP1 HSPD1 HTRA3 HTT HYPK ICA1 ICAM1 ID4 IDE IER2 IER5 IFNA1 IFNG IGF2 IGF2BP3 IGFALS IGFBP2 IGFBP5 IGFBP6 IGFBP7 IL10 IL11 IL12A IL12B IL12RB1 IL12RB2 IL13 IL15 IL16 IL17A IL17C IL18 IL18BP IL18R1 IL18RAP IL19 IL1A IL1B IL1R1 IL1R2 IL1RAP IL1RN IL2 IL21 IL23A IL27 IL27RA IL3 IL32 IL33 IL33R IL36R IL37 IL4 IL5 IL6 IL7 IL9 IMMP2L INA INSR INTU IQSEC3 IRAK1 IRAK1BP1 IRAK2 IRAK3 IRAK4 IRS1 ISG20L2 ITIH1 ITIH2 ITIH3 ITIH4 ITIH5 JAG1 JAG2 JAKMIP2 JAKMIP3 JMJD6 JTB JUN JUNB KANK2 KCNIP3 KCNJ10 KCNJ11 KCNJ8 KCNMA1 KCNMB1 KCNMB2 KCNMB3 KCNMB4 KCNU1 KITLG KLK1 KLK2 KLKB1 KPNA6 KRABD2 KRAS KRT10 KRT18 KRT33A KRT36 KRT5 KRT85 LAMP3 LANCL1 LAX1 LBP LCAT LGALS3 LGALS7B LGI2 LIF LIPE LIPI LMAN1 LMLN LOXHD1 LPA LPCAT1 LPCAT2 LPCAT3 LPCAT4 LPO LPXN LRP1B LRRC26 LRRFIP1 LTA4H LTC4S LTK LY6G6F LY96 LYPLA1 LYVE1 MAF MAFB MAGED1 MAGED2 MAGEE1 MAGEH1 MAP1LC3A MAP1LC3B MAP1LC3B2 MAP4K3 MAPK9 MASP1 MASP2 MAZ MBNL1 MBOAT7 MCAM MCFD2 MCL1 MDM2 MDM4 MEFV MERTK MEST METRN MFNG MGP MIB1 MICA MIIP MKRN3 MMP1 MMP10 MMP11 MMP12 MMP13 MMP14 MMP2 MMP25 MMP28 MMP3 MMP7 MMP8 MMP9 MOAP1 MOCOS MOCS2 MPO MPP4 MRC1 MRI1 MRM2 MRPL43 MRPL49 MST1R MTAP MTARC2 MTBP MTCH1 MTTP MYCBP MYCBPAP MYD88 N4BP2L2 NAB1 NAB2 NAGPA NAMPT NAPEPLD NBR1 NCSTN NEFL NEURL1B NEUROD4 NFATC1 NFATC2 NFATC2IP NFATC3 NGB NGF NIN NKX2-3 NLGN4X NLRC4 NLRP1 NLRP10 NLRP12 NLRP2 NLRP3 NLRP4 NMT2 NNAT NOD2 NOS2 NOS3 NOSIP NOTCH1 NOTCH2 NOTCH3 NOTCH4 NOVA1 NPAS1 NPPC NPR3 NPTX2 NRTN NSG2 NTF3 NTF4 NTRK1 NTRK2 NTRK3 NUMBL ODC1 OLFM1 OLR1 OPN3 ORAI2 ORAI3 ORM1 ORM2 ORMDL1 ORMDL2 OSM P2RX7 PACS2 PAFAH1B3 PAFAH2 PAMR1 PANX1 PANX2 PAOX PAPPA PAPPA2 PARG PCDH7 PCSK4 PDC PDCD6 PDLIM7 PDXK PDXP PDZD11 PDZK1 PDZK1IP1 PEAK1 PEAR1 PEF1 PELI1 PELI2 PELI3 PEMT PEPD PGLYRP1 PGLYRP2 PGRMC1 PHIP PHOSPHO2 PHOX2B PIM2 PISD PITX3 PIWIL2 PKIA PLA2G10 PLA2G12A PLA2G12B PLA2G15 PLA2G1B PLA2G2A PLA2G2C PLA2G2D PLA2G2E PLA2G2F PLA2G3 PLA2G4A PLA2G4B PLA2G4C PLA2G4E PLA2G5 PLA2G6 PLA2G7 PLA2R1 PLAAT3 PLAAT5 PLAC1 PLAT PLAU PLB1 PLBD1 PLD1 PLD2 PLD3 PLD4 PLD6 PLEKHB1 PLG PLGLB1 PLGLB2 PMAIP1 PNPLA6 PNPLA7 PNPO POFUT1 POGLUT1 POLRMT PON1 PON2 POU4F1 POU6F1 PPIA PPM1G PPT2 PRCP PRDM4 PRDX3 PRG2 PRG3 PRKACA PRKACB PRKACG PRKAR1A PRKAR1B PRKAR2A PRKG1 PRKX PRL PROC PROCR PROP1 PROS1 PROZ PRPH PRPH2 PRRG1 PRRG2 PRSS1 PRTN3 PSEN1 PSEN2 PSENEN PSKH1 PSPN PSRC1 PSTK PSTPIP1 PSTPIP2 PTCHD1 PTCRA PTDSS1 PTDSS2 PTF1A PTGS1 PTGS2 PTK2 PTN PTPA PTPN1 PTPN12 PTPN18 PTPN4 PTPRE PTPRF PTPRO PTPRU PTPRZ1 PTS PTX3 PYCARD PZP QRSL1 RAB12 RAB32 RAP1GAP2 RASGRF1 RASGRP1 RASGRP2 RASGRP3 RASGRP4 RBFOX3 RBMS1 RBP4 RBPJ RCHY1 RECK REG3A REN RET RETN RETNLB RFNG RMDN3 RNASE2 RNASE3 RNF128 RNF185 RNF4 RSPO4 RUBCNL RUFY1 RXYLT1 RYR2 RYR3 S100A10 S100A12 S100A6 S100A8 S100A9 S100B S100G SAA1 SAA2 SACS SARM1 SAT1 SAT2 SCAMP2 SCARB1 SCARB2 SCGB3A1 SCGB3A2 SCLY SELE SELENOI SELENOV SELP SENP8 SEPHS1 SEPHS2 SEPSECS SEPTIN3 SERPINA10 SERPINA3 SERPINA5 SERPINB1 SERPINB10 SERPINB13 SERPINB2 SERPINB5 SERPINB6 SERPINB8 SERPINC1 SERPIND1 SERPINE1 SERPINE2 SERPINF2 SESN3 SFN SH2B1 SH2B2 SH2B3 SH3GL1 SH3PXD2A SH3PXD2B SH3RF1 SHC1 SHC2 SHC3 SHISA9 SHISAL1 SIGIRR SIGLEC1 SIPA1 SIRT4 SIX5 SLC12A2 SLC14A2 SLC16A1 SLC16A3 SLC16A7 SLC16A8 SLC17A8 SLC19A1 SLC1A1 SLC1A2 SLC1A3 SLC20A2 SLC22A11 SLC22A4 SLC22A5 SLC22A9 SLC25A26 SLC26A6 SLC35B2 SLC36A1 SLC44A5 SLITRK1 SLPI SMS SNN SNURF SOD2 SOD3 SON SORBS2 SORCS2 SORCS3 SORT1 SOX13 SPG7 SPINT2 SPN SPON1 SPP2 SQOR SRI SRM SRSF10 STAP2 STARD13 STAT1 STAT3 STAT4 STAT6 STC1 STIM2 STING1 STK39 STMN2 STOM STOML1 STRA6 STXBP4 STYK1 SULT4A1 SUOX SVIL SWAP70 SYNGAP1 SYT12 TANC1 TARDBP TBX21 TCEAL7 TCEAL9 TCL1A TCL1B TECR TEK TFAM TFB1M TFPI TFPI2 TGFA TGFB1I1 TGM4 THBD THEM4 THPO THRSP TICAM2 TIE1 TIMP2 TIMP3 TIMP4 TIRAP TLR1 TLR10 TLR2 TLR4 TLR5 TLR7 TLR8 TLR9 TMBIM6 TMED1 TMED10 TMED4 TMEM92 TMPRSS11E TMPRSS4 TNF TNFAIP8 TNFRSF6B TNFSF11 TNFSF13B TNFSF4 TNIP3 TNKS2 TOLLIP TP53INP2 TPMT TRIM26 TRIM56 TRPC4 TRPC5 TSC22D3 TSLP TSPO TXN2 TXNDC17 TXNRD2 TXNRD3 TYRO3 UACA UBA5 UBE3B UBR4 UFC1 UFM1 UFSP1 UFSP2 ULK1 UNC93B1 USF2 USP6 VCAM1 VEGFA VGF VIL1 VKORC1 VMP1 VWF WDFY3 WWOX XDH XIAP XPR1 ZFP62 ZHX2 ZNF267 ZNF274 ZNF296 ZNF320 ZNF398 ZNF668 ZP3

Column: srep40137-s1.xls-Sheet2-Gene
Caption: Supplementary Dataset 1
Genes (592): ABCC6 ABCC8 ACE ADAM11 ADAMTS13 ADAMTS8 ADCYAP1 ADCYAP1R1 ADGRB1 ADGRB2 ADGRB3 ADGRL1 ADGRL3 ADK ADM ADM2 ADNP ADORA1 ADORA2A ADORA3 AGTR1 AGTR2 AIDA AIF1 AIFM1 AKT1 AKT1S1 ALG2 ALOX12B ALOX5 ALOX5AP ANGPT1 ANGPT2 ANGPTL1 ANXA2 ANXA5 APAF1 APLNR APLP2 APOA1 APOA5 APOB APOC3 APOE APOH APP AQP4 AQP9 ARC ARHGEF10 ARHGEF3 ARID5A ARL4A ARL4D ARL5B ARNT ARRB1 ASIC1 ASIC2 ASPG ASRGL1 ATAT1 ATF4 ATF6 ATF6B ATG5 ATG7 ATP2B1 ATP5MC2 ATP5PF BACE1 BAX BCAN BCL2 BCL2A1 BCL2L1 BCL2L2 BDKRB1 BDNF BECN1 BEND3 BHMT2 BMP7 BNIP3 BNIP3L C1QL2 C3AR1 C9 CA4 CACNB3 CALB1 CALB2 CAPN2 CASKIN1 CASP1 CASP14 CASP2 CASP3 CASP8 CASP9 CAST CAT CBS CCL2 CCNG1 CD4 CD63 CD68 CDK5 CDNF CERT1 CFAP251 CFB CFLAR CHRNA7 CIRBP CKB CLCA1 CLDN5 CNDP1 CNP CNR1 COL3A1 COL4A1 COL4A2 COX4I1 CPB2 CPEB2 CPEB4 CREB1 CRP CSF1R CSF3 CSPG4 CST3 CTSB CX3CL1 CX3CR1 CYB5B CYBB CYCS CYGB CYP11B2 CYP2B6 CYSLTR1 CYSLTR2 DAP DCX DDIT3 DENND11 DFFB DGKZ DIABLO DKK1 DLG2 DLG3 DLG4 DNAH8 DNAJA1 DNAJA4 DNAJB1 DNASE2 DNTT DPYSL2 DPYSL3 DPYSL4 DPYSL5 DST DUSP1 DYNC1H1 EDEM2 EDN1 EDN3 EEF1A2 EGR1 EGR4 EID1 EIF2A EIF2S1 EIF3E EIF4E3 EIF4EBP2 EIF4G1 EMX1 ENDOG ENO2 ENTPD1 EPHX2 EPO EPOR ERO1A ESRRG ETFA EVA1A F12 F13B F2 F2R F3 F5 F7 F8 FABP7 FAIM FAIM2 FAM162A FAM193A FBN1 FCN3 FGA FGF2 FKBP8 FOLH1 FOS FOSB FOXO3 FRAT1 FSTL4 GAD1 GADD45B GAP43 GAS6 GAST GCG GDNF GFAP GGA3 GH1 GIT2 GJA1 GJD2 GLA GLRX GLRX2 GLRX3 GLRX5 GLUL GMEB1 GNB3 GP6 GPR17 GPRC5B GRIA1 GRIA2 GRIA4 GRIK1 GRIK2 GRIN1 GRIN2A GRIN2B GRIN2C GRIN3A GRIPAP1 GRK2 GRM1 GRM2 GRM3 GRM4 GRM5 GSK3B GSR HDAC3 HES1 HES5 HEY2 HEYL HIF1A HMGB1 HMOX1 HMOX2 HNF4A HPCA HSPA12B HSPA1A HSPA1L HSPA2 HSPA4 HSPA5 HSPA8 HSPB1 HSPB2 HSPBP1 HTATIP2 HTRA1 HTRA2 HYOU1 ICAM1 ICAM5 IDE IGFBP1 IGFBP2 IGFBP5 IL18 IL1B IL1R1 IL1RN IL2 IL36R IL4 IL6 INS ITGA9 ITGAM ITPRIP JAG1 JAK2 JUN JUNB KAT5 KCNJ11 KCNJ8 KCNK10 KCNK13 KCNK17 KCNK2 KCNK4 KCNK9 KIDINS220 KLK1 KMO LDHC LGALS2 LGALS3 LILRB3 LLGL2 LY6G5B MANF MAP1A MAP1B MAP1LC3A MAP2 MAP2K4 MAP2K7 MAP3K11 MAP3K13 MAP3K20 MAP3K5 MAPK10 MAPK11 MAPKAPK2 MBP MCEMP1 MDK METAP1 METAP2 METRN MGLL MKLN1 MLC1 MMP10 MMP2 MMP3 MMP9 MOAP1 MOCS1 MPO MRTFA MSI1 MTHFR MTMR7 MYH15 NAIP NAPEPLD NCAN NDFIP1 NDUFA11 NDUFA13 NDUFS3 NEFL NELFCD NES NEUROD6 NFASC NFATC2IP NFE2L2 NFIA NFKB1 NGB NINJ2 NMNAT1 NOS1 NOS2 NOS3 NOSIP NOTCH1 NOTCH2 NOTCH3 NOTCH4 NPAS4 NPTX1 NR0B2 NR5A2 NRG1 NRGN NTF3 NTM NTRK1 NTRK2 NUDT6 NXT1 OCLN ODC1 OLIG2 OXR1 OXT P2RX4 P2RX5 P2RX7 PANX1 PANX2 PAOX PARK7 PARP1 PARP2 PAWR PCDHA4 PCP4 PDE4D PDGFD PDIA4 PDXP PEA15 PEG3 PF4 PHB2 PHYHIPL PIK3R1 PLA2G12A PLA2G1B PLA2G2A PLA2G4A PLA2G6 PLA2G7 PLAT PLAU PLG PLK3 PNKD POFUT1 POLG PON1 PON2 POU3F3 PPARG PPBP PPIC PPIF PPP1R1B PRDX2 PRDX3 PRKCE PRKCG PRKCH PRL PROCR PRODH PROZ PRRX1 PRRX2 PSMA6 PTAFR PTGDS PTGER2 PTGER3 PTGES PTGIR PTGIS PTGS2 PTH PTK2B PTPN9 PTPRZ1 PVALB RAB33B RBFOX3 RBPJ RELA REST RGMA RGS4 RHOD RNF213 RNF7 ROPN1 ROS1 RPL13A RTN4 RTN4R S100A12 S100B SART1 SCGN SCMH1 SCN8A SCUBE1 SELE SELENOS SELP SERP1 SERPINC1 SERPIND1 SERPINE1 SERPINI1 SGCG SH2D3C SH3RF1 SHKBP1 SIAH1 SIGMAR1 SIRT1 SLC12A2 SLC12A5 SLC1A1 SLC1A2 SLC1A3 SLC1A4 SLC1A6 SLC24A1 SLC24A2 SLC2A1 SLC2A3 SLC32A1 SLC35F2 SLC8A1 SLC8A2 SLC8A3 SLC9A1 SLC9C1 SNAP25 SOD1 SOD2 SP6 SPHK2 SPTBN5 ST3GAL5 STAT3 STC1 STIM2 STMN4 SUOX SYN1 SYNGAP1 SYP SYVN1 TBXAS1 TDRD9 TEK TERT TEX261 TFPI THBD THBS2 TIPE2 TJP1 TLR2 TLR4 TMOD2 TNF TNFRSF12A TNFSF14 TNFSF4 TNNI3 TP53 TP53INP2 TREX1 TRIM2 TRPM2 TRPM7 TSPO TTC7B TXN2 TXNRD2 UBR3 UCHL1 UCP2 UGCG UPP1 VCAM1 VEGFA VTN VWF WDR83 WNK1 WNT3 XAF1 XBP1 XDH XIAP YWHAG ZC3H12A ZFHX3 ZMAT3

Column: srep40137.nxml--Tissue
Caption: minutes to hours following stroke33. Finally, we identified 14 drug targets for nervous system (**Table 3**)  Spatial localization of potential acute ischemic stroke targets in M64 and M145Glial cellsGRIA3CAMK2BCAMK2DCAMK2GGRIA1GRIA2GRIN1DRD2HTR1DHTR1ENPYSSTR3
Genes (5): CAMK2A GRIA3 GRIN2A HTR1A HTR1E

Column: srep40137.nxml--Cerebral_Cortex
Genes (6): CAMK2G DRD2 GRIA2 GRIN1 GRIN2A HTR1E

Column: srep40137.nxml--Hippocampus
Genes (16): CAMK2B CAMK2D CAMK2G GRIA1 GRIA2 GRIA3 GRIN1 GRIN2A HTR1A HTR1D HTR1E NPY PPBP SST SSTR2 SSTR3

Column: srep40137.nxml--Unnamed_3
Genes (17): CAMK2A CAMK2B CAMK2D CAMK2G CXCR1 DRD2 GRIA2 GRIA3 GRIN1 GRIN2A HTR1A HTR1D HTR1E S1PR5 SSTR1 SSTR2 SSTR3

Column: srep40137.nxml--Unnamed_4
Genes (5): ADORA3 CAMK2A GRIN1 HTR1D HTR1E

Column: srep40137.nxml--Unnamed_5
Genes (12): CAMK2B CAMK2D CAMK2G DRD2 GRIA1 GRIA2 GRIA3 GRIN1 HTR1D HTR1E NPY SSTR3
